Source: Rummagene, which extracts columns of genes from supplementary tables. Genes are given as human symbols even where the study used another organism, and not in the table's order.

Genes (1909): AARS1, AASDHPPT, AATF, ABCF1, ABCF2, ABHD11, ABHD12, ABRACL, ACAA1, ACAA2, ACADM, ACADVL, ACAT1, ACAT2, ACBD3, ACIN1, ACLY, ACO1, ACO2, ACOT7, ACP1, ACSL3, ACSL4, ACTA1, ACTA2, ACTB, ACTC1, ACTG1, ACTG2, ACTN4, ACTR1A, ACTR1B, ACTR2, ACTR3, ADA, ADAD2, ADAR, ADCY1, ADNP, ADRM1, ADSL, ADSS2, AFG3L2, AHCTF1, AHCY, AHSA1, AIFM1, AIMP1, AIP, AK2, AKAP17A, AKR1A1, AKR7A2, AKR7L, ALDH18A1, ALDH1B1, ALDH2, ALDH5A1, ALDOA, ALDOB, ALDOC, ALG2, ALKBH5, ALYREF, ANK2, ANKRD17, ANP32A, ANP32B, ANXA11, ANXA2, ANXA4, ANXA5, AP3D1, AP3S1, AP5Z1, APEH, APEX1, API5, APMAP, APOB, APOOL, APRT, ARCN1, ARF1, ARF3, ARF4, ARF5, ARFGAP2, ARGLU1, ARHGAP4, ARHGAP45, ARHGDIA, ARHGDIB, ARHGEF1, ARHGEF17, ARHGEF2, ARID1A, ARL3, ARL6IP5, ARPC2, ARPC4, ARPC5, ASNS, ATAD2, ATAD3A, ATAD3B, ATF1, ATIC, ATL3, ATP10B, ATP12A, ATP1A1, ATP1B3, ATP2A2, ATP2A3, ATP5F1A, ATP5F1B, ATP5F1C, ATP5F1D, ATP5IF1, ATP5ME, ATP5MF, ATP5MG, ATP5PB, ATP5PD, ATP5PF, ATP5PO, ATP6V1A, ATXN10, ATXN2L, B2M, BACC1, BAG2, BANF1, BAP1, BASP1, BAX, BAZ1B, BBS9, BCAP31, BCAS2, BCAT1, BCCIP, BCL11A, BCL7A, BCLAF1, BCLAF3, BID, BKGD, BLNK, BLVRA, BLVRB, BMS1, BOD1, BOD1L1, BOLA2, BOLA2B, BPTF, BRD4, BRI3BP, BSG, BST2, BTF3, BTF3L4, BTK, BUB3, BYSL, C11orf58, C19orf25, C1QBP, C1orf174, C1orf52, CAB39, CACYBP, CAD, CALM1, CALM2, CALM3, CALR, CALU, CAND1, CANX, CAP1, CAPG, CAPRIN1, CAPZA1, CAPZA2, CAPZB, CARHSP1, CARS1, CAST, CBX3, CBX5, CBX8, CCAR1, CCAR2, CCDC124, CCDC17, CCDC47, CCDC51, CCDC6, CCDC86, CCNB1, CCNK, CCNL1, CCT2, CCT3, CCT4, CCT5, CCT6A, CCT6B, CCT7, CCT8, CD22, CD2AP, CD2BP2, CD38, CD74, CD79A, CD81, CD99, CDC37, CDC42, CDC42SE2, CDC5L, CDC73, CDK12, CDK5, CDK5RAP3, CDK6, CDKN2AIP, CDV3, CEBPZ, CENPC, CENPV, CFDP1, CFL1, CGGBP1, CHAF1A, CHAMP1, CHCHD2, CHCHD3, CHD4, CHD7, CHD8, CHERP, CHMP4A, CHMP4B, CHMP5, CHORDC1, CHTF18, CHTOP, CIAPIN1, CIRBP, CKAP4, CKAP5, CLASP2, CLASRP, CLCC1, CLIC1, CLIC4, CLIP1, CLIP2, CLNS1A, CLPP, CLPX, CLTA, CLTB, CLTC, CMAS, CMC1, CMPK1, CNBP, CNDP2, CNN2, CNOT2, CNP, CNPY3, COA3, COA4, COA6, COASY, COMMD9, COMT, COPA, COPB2, COPS3, COPS8, COQ9, CORO1A, CORO7, COTL1, COX17, COX4I1, COX5A, COX5B, COX6A1, COX6C, COX7A2, CPAP, CPN1, CPNE1, CPNE3, CPSF3, CPSF6, CPSF7, CPT1A, CREB1, CREM, CRIP1, CRKL, CROCC, CS, CSDE1, CSE1L, CSK, CSN3, CSNK1A1, CSNK2A1, CSNK2A2, CSNK2B, CSRP1, CSTF2, CSTF3, CTDSPL2, CTNNBL1, CTPS1, CTPS2, CTSZ, CTTN, CUL3, CUX1, CWC15, CWC22, CYB5B, CYB5R1, CYBA, CYBB, CYC1, CYFIP2, CYP51A1, CYRIB, DAAM1, DAP3, DARS1, DAZAP1, DBI, DBN1, DBNL, DCAF13, DCAF7, DCP1A, DCTN1, DCTN2, DCTPP1, DCUN1D1, DCXR, DDAH1, DDB1, DDI2, DDOST, DDRGK1, DDX1, DDX10, DDX17, DDX18, DDX19A, DDX19B, DDX21, DDX23, DDX24, DDX27, DDX39A, DDX3X, DDX3Y, DDX42, DDX46, DDX47, DDX5, DDX50, DDX52, DDX6, DECR1, DEK, DENND6A, DFFA, DGKD, DHPS, DHX15, DHX30, DHX33, DHX38, DHX9, DIAPH1, DIDO1, DIP2B, DKC1, DLAT, DLC1, DLD, DLST, DNAH1, DNAH10, DNAJA1, DNAJA2, DNAJA3, DNAJB1, DNAJB11, DNAJC2, DNAJC7, DNAJC8, DNAJC9, DNM1, DNM1L, DNM2, DNMT1, DNPH1, DNTTIP2, DOCK8, DOK3, DPF2, DPP3, DPY30, DPYSL2, DR1, DTD1, DUT, DYNC1H1, DYNC1I2, DYNC1LI1, DYNLL1, DYNLRB1, E2F5, ECH1, ECHS1, ECI1, ECSIT, EDC4, EDF1, EEF1A1, EEF1B2, EEF1D, EEF1E1, EEF1G, EEF2, EFTUD2, EGLN1, EHD4, EIF1, EIF1AX, EIF2A, EIF2AK2, EIF2B2, EIF2B4, EIF2S1, EIF2S2, EIF2S3, EIF3A, EIF3B, EIF3C, EIF3CL, EIF3D, EIF3F, EIF3G, EIF3H, EIF3I, EIF3J, EIF3L, EIF3M, EIF4A1, EIF4A2, EIF4A3, EIF4B, EIF4G1, EIF4G2, EIF4H, EIF5, EIF5A, EIF5A2, EIF5AL1, EIF5B, EIF6, ELAVL1, ELF1, ELF4, ELOA, ELP1, EMD, EMG1, ENO1, ENO2, ENOPH1, ENSA, ENY2, EPB41, EPB41L1, EPB41L2, EPRS1, EPS15L1, ERH, ERO1A, ERP29, ERP44, ESF1, ESS2, ETF1, ETFA, ETFB, EVL, EWSR1, EXOSC10, EXOSC2, EXOSC3, EXOSC4, EXOSC5, EXOSC6, EZR, FABP5, FAF2, FAHD2A, FAHD2B, FAM114A2, FARSA, FARSB, FAS, FASN, FAU, FBL, FBLL1, FBXO7, FCRL1, FCRLA, FDFT1, FEN1, FERMT3, FH, FHOD1, FIGNL1, FIP1L1, FIS1, FKBP1A, FKBP2, FKBP3, FKBP4, FKBP5, FLVCR1, FOXK1, FOXP1, FTSJ3, FUBP1, FUBP3, FUS, FXR1, G3BP1, G3BP2, G6PD, GAD2, GALK1, GANAB, GAPDH, GART, GATAD2A, GATAD2B, GATD3, GCN1, GDI1, GDI2, GEMIN5, GFM1, GFPT1, GFPT2, GGA1, GGA3, GGCT, GGH, GIGYF2, GINS3, GLMN, GLO1, GLOD4, GLRX, GLRX3, GLRX5, GLS, GLTP, GLUD1, GLUD2, GLYR1, GMFB, GMPS, GNAI2, GNAI3, GNAL, GNAO1, GNAS, GNAT1, GNAT2, GNB1, GNB2, GNB4, GNG2, GOLGB1, GOLIM4, GORASP2, GOT1, GOT2, GPATCH11, GPI, GPKOW, GPN1, GRB2, GRHPR, GRK2, GRPEL1, GRSF1, GSPT1, GSPT2, GSTK1, GSTP1, GSTZ1, GTF2B, GTF2I, GTF3C5, GTPBP3, H1-10, H1-2, H1-3, H1-4, H1-5, H2AC1, H2AC11, H2AC12, H2AC13, H2AC14, H2AC15, H2AC16, H2AC17, H2AC18, H2AC19, H2AC20, H2AC21, H2AC25, H2AC4, H2AC6, H2AC7, H2AC8, H2AJ, H2AX, H2AZ1, H2AZ2, H2BC11, H2BC12, H2BC12L, H2BC13, H2BC14, H2BC15, H2BC17, H2BC18, H2BC21, H2BC26, H2BC3, H2BC5, H2BC9, H3-3A, H3-3B, H3-4, H3C1, H3C10, H3C11, H3C12, H3C13, H3C14, H3C15, H3C2, H3C3, H3C4, H3C7, H3C8, H4C1, H4C11, H4C12, H4C13, H4C14, H4C15, H4C16, H4C2, H4C3, H4C4, H4C5, H4C6, H4C8, H4C9, HACD3, HADH, HADHA, HADHB, HAP1, HARS1, HARS2, HAT1, HAX1, HCFC1, HCLS1, HDAC1, HDAC2, HDGF, HDGFL2, HDHD2, HDLBP, HEATR3, HES1, HFE, HIBADH, HIBCH, HIF1AN, HINT1, HINT2, HIP1R, HK1, HK2, HLA-A, HLA-B, HLA-C, HM13, HMG20A, HMGA1, HMGB1, HMGB2, HMGB3, HMGCS1, HMGN1, HMGN2, HMGN3, HMGN5, HMOX2, HNRNPA0, HNRNPA1, HNRNPA1L2, HNRNPA2B1, HNRNPA3, HNRNPAB, HNRNPC, HNRNPCL1, HNRNPD, HNRNPDL, HNRNPF, HNRNPH1, HNRNPH2, HNRNPH3, HNRNPK, HNRNPL, HNRNPM, HNRNPR, HNRNPU, HNRNPUL1, HNRNPUL2, HP1BP3, HPCA, HPCAL1, HPRT1, HSD17B10, HSD17B12, HSD17B4, HSD17B8, HSDL2, HSP90AA1, HSP90AB1, HSP90B1, HSPA1A, HSPA1B, HSPA4, HSPA5, HSPA6, HSPA8, HSPA9, HSPD1, HSPE1, HSPH1, HTATSF1, HUWE1, HVCN1, HYOU1, IARS1, ICAM2, IDH1, IDH2, IDH3A, IDH3B, IDI1, IFI16, IFI35, IGF2BP1, IGF2BP2, IGF2BP3, IGK, IK, IKZF1, IKZF3, IL25, ILF2, ILF3, ILKAP, IMMT, IMP3, IMPA1, IMPDH1, IMPDH2, INCENP, INPP5D, INPP5E, INTS1, INTS14, INTS7, IPO9, IQGAP1, IRAG2, IRGQ, ISOC2, ITGB2, ITPA, ITSN2, IZUMO2, JCHAIN, JPT1, KARS1, KATNAL2, KCNAB1, KDM1A, KDM3B, KGD4, KHDRBS1, KHSRP, KIF11, KIF2C, KIF4A, KIF5B, KLC4, KLF12, KMT5C, KNOP1, KPNA1, KPNA2, KPNA3, KPNA4, KPNB1, KRR1, KTN1, L2HGDH, LAGE3, LAMA3, LAMTOR1, LAMTOR3, LAP3, LARP1, LARP4, LARP4B, LARS1, LASP1, LBR, LCLAT1, LCP1, LDHA, LDHB, LETM1, LIG1, LIG3, LIMD2, LMAN1, LMNB1, LMNB2, LONP1, LPXN, LRP1, LRPPRC, LRRC47, LRRC59, LRRFIP1, LRWD1, LSM1, LSM14A, LSP1, LTA4H, LTV1, LUC7L2, LUC7L3, LYAR, LYPLA1, LYRM7, LYSMD2, LZIC, MACF1, MACROH2A1, MAFF, MAFK, MAGEB4, MAK16, MAN1A1, MAN2B1, MANF, MAP2K1, MAP2K2, MAP3K13, MAP4, MAP4K4, MAP7D1, MAPK1IP1L, MAPRE1, MAPRE2, MARCKSL1, MARS2, MAT2A, MAT2B, MATR3, MAVS, MBD1, MBD2, MBD3, MBD5, MBNL1, MCAM, MCM2, MCM3, MCM4, MCM5, MCM6, MCM7, MCMBP, MCRIP1, MDC1, MDH1, MDH2, ME2, MECP2, MED15, MED25, MED4, MEF2B, MEF2D, MEN1, MEPCE, MESD, MET, METAP2, MFAP1, MGAT5, MGME1, MICA, MID1, MIF, MKI67, MKKS, MMAB, MNMIP1, MOB1A, MOB1B, MORC2, MPG, MPHOSPH10, MRE11, MRPL1, MRPL10, MRPL11, MRPL12, MRPL15, MRPL2, MRPL28, MRPL37, MRPL40, MRPL44, MRPL47, MRPL48, MRPL49, MRPL50, MRPL9, MRPS15, MRPS22, MRPS31, MRPS34, MRPS5, MRPS7, MRRF, MRTO4, MS4A1, MSH2, MSH6, MST1, MTA1, MTA2, MTAP, MTCH2, MTDH, MTHFD1, MTHFD1L, MTHFD2, MTHFS, MTIF2, MTPN, MTREX, MVD, MX1, MYBBP1A, MYDGF, MYH9, MYL12A, MYL12B, MYL6, MYO1C, MYO1E, MYO1F, NAA50, NACA, NAMPT, NAP1L1, NAP1L4, NAPA, NAPG, NARS1, NASP, NAT10, NBN, NCALD, NCAPG, NCAPG2, NCBP2, NCOA5, NCOA6, NCOR1, NDE1, NDEL1, NDUFA13, NDUFA2, NDUFA5, NDUFA8, NDUFA9, NDUFAF2, NDUFB10, NDUFB9, NDUFS1, NDUFS2, NDUFS3, NDUFS6, NDUFV1, NDUFV2, NDUFV3, NEB, NEDD8, NEK8, NEK9, NFATC1, NHERF1, NHLRC2, NHP2, NIP7, NIT1, NLGN4X, NLGN4Y, NME1, NME1-NME2, NNT, NOC2L, NOC3L, NOC4L, NOL10, NOL6, NOLC1, NONO, NOP16, NOP2, NOP56, NOP58, NPEPPS, NPLOC4, NPM1, NPM3, NSF, NSFL1C, NSUN2, NT5C3A, NTMT1, NTPCR, NUCKS1, NUCLEOLIN, NUDC, NUDT21, NUDT5, NUGGC, NUMA1, NUP133, NUP153, NUP210, NUP214, NUP35, NUP42, NUP50, NUP54, NUP98, NUTF2, NXF1, OAT, OGDH, OLA1, OPA1, OR2Z1, OSBP, OSBPL3, OSBPL8, OSR1, OSTF1, OTUB1, OXCT1, OXSR1, P4HB, PA2G4, PAAF1, PABPC1, PABPC3, PABPC4, PABPN1, PACSIN1, PAF1, PAFAH1B2, PAFAH1B3, PAICS, PAK2, PANK2, PAPSS1, PARK7, PARP1, PAX5, PAXX, PCBP1, PCBP2, PCBP3, PCM1, PCMT1, PCNA, PCNP, PDAP1, PDCD11, PDCD2L, PDCD4, PDCD5, PDCD6, PDCD6IP, PDE12, PDGFRB, PDHA1, PDHB, PDHX, PDIA3, PDIA4, PDIA6, PDLIM5, PDS5A, PDS5B, PDX1, PDXK, PEBP1, PEPD, PES1, PEX19, PFAS, PFDN1, PFDN2, PFDN4, PFDN5, PFKM, PFN1, PGAM1, PGAM2, PGAM5, PGAP1, PGD, PGK1, PGM1, PGM2, PGRMC1, PGRMC2, PHB1, PHB2, PHF3, PHGDH, PIAS4, PICALM, PIK3AP1, PITPNA, PKM, PLA2G6, PLAA, PLCG2, PLEK, PLIN3, PLS1, PMPCA, PMPCB, PNN, PNPT1, POGZ, POLDIP3, POLE3, POLE4, POLR1C, POLR1E, POLR1G, POLR2A, POLR2B, POLR2C, POLR2H, POR, POU2F1, POU2F2, PPA1, PPAT, PPIA, PPIB, PPID, PPIF, PPM1A, PPM1B, PPM1G, PPP1CA, PPP1CB, PPP1CC, PPP1R10, PPP1R12A, PPP1R12C, PPP1R14B, PPP1R2, PPP1R2B, PPP1R7, PPP2CA, PPP2CB, PPP2R1A, PPP2R2A, PPP4C, PPP5C, PPP6R1, PRDX1, PRDX2, PRDX3, PRDX5, PRDX6, PRKCB, PRKCD, PRKCSH, PRKDC, PRMT5, PROX1, PRP4K, PRPF19, PRPF3, PRPF4, PRPF40A, PRPF8, PRPS1, PRPS1L1, PRPSAP2, PRR3, PRRC2A, PSIP1, PSMA1, PSMA2, PSMA5, PSMA6, PSMA7, PSMA8, PSMC1, PSMC2, PSMC3, PSMC4, PSMC5, PSMC6, PSMD1, PSMD11, PSMD12, PSMD2, PSMD3, PSMD4, PSMD6, PSMD7, PSMD9, PSME1, PSME2, PSME3, PSMF1, PSMG1, PSMG3, PSPC1, PTBP1, PTBP3, PTCD1, PTGES3, PTH2, PTMA, PTPMT1, PTPN1, PTPN6, PTPRC, PTPRCAP, PTRH2, PUF60, PURB, PWP2, PXMP2, PYCARD, PYCR2, PYGB, PYM1, RAB10, RAB11A, RAB11B, RAB14, RAB1A, RAB1B, RAB21, RAB35, RAB3GAP2, RAB5C, RAB7A, RAB8A, RAB8B, RABEP2, RAC1, RAC2, RAC3, RACGAP1, RACK1, RAD23A, RAD23B, RAD50, RAE1, RAI1, RALA, RALY, RAN, RANBP1, RANBP2, RANBP3, RANBP9, RANGAP1, RAP1A, RAP1B, RAVER1, RB1, RBBP4, RBBP7, RBM10, RBM12B, RBM14, RBM15, RBM17, RBM19, RBM25, RBM26, RBM28, RBM3, RBM34, RBM39, RBM4, RBM4B, RBM8A, RBMX, RCC1, RCC2, RCOR1, RCSD1, REL, REXO4, RFC1, RFC2, RFC4, RFTN1, RHOA, RHOC, RHOG, RIF1, RNASEH2B, RNF2, RNPS1, ROCK2, RPE, RPF2, RPL10, RPL10A, RPL10L, RPL11, RPL12, RPL13, RPL13A, RPL14, RPL15, RPL17, RPL18, RPL18A, RPL19, RPL21, RPL22, RPL23, RPL23A, RPL24, RPL26, RPL26L1, RPL27, RPL27A, RPL28, RPL29, RPL3, RPL30, RPL31, RPL32, RPL34, RPL35, RPL35A, RPL36, RPL36A, RPL36AL, RPL38, RPL4, RPL5, RPL6, RPL7, RPL7A, RPL7L1, RPL8, RPL9, RPLP0, RPLP1, RPLP2, RPN1, RPRD1A, RPRD1B, RPRD2, RPS10, RPS11, RPS12, RPS13, RPS14, RPS15, RPS15A, RPS16, RPS17, RPS18, RPS19, RPS2, RPS20, RPS21, RPS23, RPS24, RPS25, RPS26, RPS27, RPS27A, RPS27L, RPS28, RPS29, RPS3, RPS3A, RPS4X, RPS5, RPS6, RPS7, RPS8, RPS9, RPSA, RRBP1, RRM2, RRP1, RRP15, RRP1B, RRP36, RRP7A, RRP8, RRP9, RRS1, RSF1, RSL1D1, RTCB, RTN4, RTRAF, RUFY3, RUVBL1, RUVBL2, SAE1, SAFB, SAFB2, SAP130, SAP18, SAR1A, SAR1B, SARNP, SART1, SASH3, SATB1, SATB2, SCAF1, SCAF11, SCAF4, SCAF8, SCAMP3, SCP2, SCRN1, SDF2L1, SDHA, SDHB, SEC22B, SEC23A, SEC24A, SEC24B, SEC24C, SEC61B, SENP7, SERBP1, SERF2, SERPINB9, SET, SF1, SF3A1, SF3A3, SF3B1, SF3B2, SF3B3, SF3B4, SF3B5, SF3B6, SFN, SFPQ, SFXN1, SH3BGRL, SH3BP1, SHMT2, SIN3A, SKP1, SLBP, SLC16A1, SLC1A5, SLC25A1, SLC25A11, SLC25A12, SLC25A13, SLC25A3, SLC25A4, SLC25A5, SLC25A6, SLC3A2, SLC7A5, SLIRP, SLTM, SLX4IP, SLX9, SMAD2, SMAD3, SMAD9, SMAP1, SMARCA4, SMARCA5, SMARCB1, SMARCC1, SMARCC2, SMARCD1, SMARCE1, SMC1A, SMC2, SMC3, SMC4, SMCHD1, SMIM19, SMNDC1, SMS, SMU1, SNAP23, SNAP29, SND1, SNRNP200, SNRNP27, SNRNP40, SNRNP70, SNRPA, SNRPA1, SNRPB, SNRPB2, SNRPC, SNRPD1, SNRPD2, SNRPD3, SNRPE, SNRPN, SNU13, SNW1, SNX12, SNX2, SNX3, SNX32, SNX5, SNX6, SOD1, SON, SOX5, SOX6, SP140L, SPAG9, SPC24, SPEG, SPOUT1, SPTB, SPTLC2, SRA1, SRCAP, SRI, SRP14, SRP19, SRP72, SRPRA, SRPRB, SRPX2, SRRM2, SRRT, SRSF1, SRSF10, SRSF11, SRSF2, SRSF3, SRSF4, SRSF5, SRSF6, SRSF7, SRSF9, SSB, SSBP1, SSR1, SSR4, SSRP1, ST13, STARD9, STAT1, STAU1, STAU2, STIM1, STIP1, STK4, STMN1, STMN2, STOML2, STRAP, STRN, STX12, STXBP2, STXBP6, SUB1, SUCLA2, SUCLG1, SUGP2, SUGT1, SUMO2, SUMO3, SUMO4, SUPT16H, SUPT6H, SUZ12, SWAP70, SYAP1, SYF2, SYK, SYMPK, SYNCRIP, SYNE1, TAF15, TAF6, TAGLN2, TALDO1, TARDBP, TARS1, TBC1D5, TBCA, TBCB, TBCC, TBCE, TBL2, TCEA1, TCEA2, TCERG1, TCHH, TCOF1, TCP1, TERF2, TERF2IP, TFAM, TFRC, THOC1, THOC2, THOC5, THOC6, THRAP3, THUMPD1, TIA1, TIAL1, TIMM13, TIMM44, TIMM50, TIMM8A, TIMMDC1, TK1, TKFC, TKT, TLE3, TLN1, TM9SF1, TMA7, TMED4, TMEM109, TMOD2, TMOD3, TMPO, TMSB10, TMSB4X, TMX1, TNPO1, TNS3, TOLLIP, TOMM22, TOMM34, TOMM70, TOP1, TOP2A, TOP2B, TOR1AIP1, TP53BP1, TPD52, TPD52L2, TPI1, TPM2, TPM3, TPM4, TPP1, TPP2, TPR, TPT1, TPX2, TRA2B, TRAP1, TRIM25, TRIM28, TRIM4, TRIR, TRIT1, TRMT112, TRMT5, TRRAP, TSFM, TSLIG3A, TSLIG3B, TTC1, TTN, TUBA1A, TUBA1B, TUBA1C, TUBA3C, TUBA3D, TUBA3E, TUBA4A, TUBB, TUBB2A, TUBB2B, TUBB4B, TUBB6, TUBB8, TUFM, TWF2, TXLNG, TXN, TXNDC12, TXNDC17, TXNDC9, TXNL1, TXNRD1, U2AF1, U2AF1L4, U2AF2, U2SURP, UACA, UBA1, UBA2, UBA5, UBA52, UBAP2, UBAP2L, UBB, UBC, UBE2C, UBE2G1, UBE2I, UBE2L3, UBE2M, UBE2N, UBE2NL, UBE2O, UBE2V2, UBE3A, UBQLN1, UBQLN4, UBR2, UBXN1, UBXN7, UCHL5, UFC1, UFL1, UGGT1, UGP2, UHRF1, UNC13B, UNC45A, UNC93B1, UPF1, UQCRB, UQCRC1, UQCRC2, UQCRFS1, UQCRH, UQCRQ, USO1, USP10, USP14, USP39, USP5, UTP14A, UTP18, UTP4, VAMP2, VAMP3, VAMP8, VAPA, VAPB, VARS1, VARS2, VASP, VAT1, VBP1, VCL, VCP, VDAC1, VDAC2, VMP1, VPS26B, VPS35, VPS4A, VPS4B, VRK1, WARS1, WAS, WASF2, WASHC2A, WASHC2C, WBP11, WDHD1, WDR1, WDR36, WDR46, WDR5, WDR75, WIPF1, WIZ, WNK1, WTAP, XAB2, XPC, XPNPEP1, XRCC1, XRCC5, XRCC6, XRN2, XTBD1, YARS1, YBX1, YLPM1, YME1L1, YTHDF2, YTHDF3, YWHAB, YWHAE, YWHAG, YWHAH, YWHAQ, YWHAZ, YY1, YY2, ZBP1, ZC3H11A, ZC3H13, ZC3H14, ZC3H15, ZC3H18, ZC3H4, ZC3H6, ZC3HAV1, ZCCHC9, ZFR, ZHX2, ZMYM3, ZNF182, ZNF207, ZNF22, ZNF318, ZNF326, ZNF592, ZNF638, ZNF843, ZPR1, ZRANB2, ZW10, ZYX
Column: pone.0124638.s007.xlsx-1countSILACExpanded-PROTEIN
Caption: gene names. The SILAC values were expressed as the ratio of BJAB-EBER1/2 to BJAB-CTL (**S2 File**)  SILAC.This file contains the complete SILAC dataset and a parsed list of proteins and their SILAC ratios alone or matched to their corresponding mRNA-seq ratio (average of two biological replicates). Values are in Log2.(XLSX)  Click here for additional data file

Genes (1739): AARS1, AASDHPPT, AATF, ABCF1, ABHD11, ABHD12, ABRACL, ACAA1, ACAA2, ACADM, ACADVL, ACAT1, ACAT2, ACBD3, ACIN1, ACLY, ACO1, ACO2, ACOT7, ACP1, ACSL3, ACSL4, ACTA1, ACTA2, ACTB, ACTC1, ACTG1, ACTG2, ACTN4, ACTR1A, ACTR1B, ACTR2, ACTR3, ADA, ADAD2, ADAR, ADCY1, ADNP, ADRM1, ADSL, ADSS2, AFG3L2, AHCTF1, AHCY, AHSA1, AIFM1, AIMP1, AIP, AK2, AKAP17A, AKR1A1, AKR7A2, AKR7L, ALDH18A1, ALDH1B1, ALDH2, ALDH5A1, ALDOA, ALDOB, ALDOC, ALG2, ALKBH5, ALYREF, ANK2, ANKRD17, ANP32A, ANP32B, ANXA11, ANXA2, ANXA4, ANXA5, AP3D1, AP3S1, APEH, APEX1, API5, APMAP, APOOL, APRT, ARCN1, ARF1, ARF3, ARF4, ARF5, ARGLU1, ARHGAP4, ARHGDIA, ARHGDIB, ARHGEF1, ARHGEF17, ARHGEF2, ARID1A, ARL3, ARL6IP5, ARPC2, ARPC4, ARPC5, ASNS, ATAD2, ATAD3A, ATAD3B, ATF1, ATIC, ATL3, ATP10B, ATP1A1, ATP1B3, ATP2A2, ATP2A3, ATP5F1A, ATP5F1B, ATP5F1C, ATP5F1D, ATP5IF1, ATP5ME, ATP5MF, ATP5MG, ATP5PB, ATP5PD, ATP5PF, ATP5PO, ATXN10, ATXN2L, B2M, BAG2, BANF1, BAP1, BASP1, BAX, BAZ1B, BBS9, BCAP31, BCAS2, BCAT1, BCCIP, BCL11A, BCL7A, BCLAF1, BLVRA, BMS1, BOD1, BOD1L1, BOLA2, BOLA2B, BPTF, BRI3BP, BSG, BST2, BTF3, BTF3L4, BUB3, BYSL, C11orf58, C19orf25, C1QBP, C1orf52, CAB39, CACYBP, CAD, CALM1, CALM2, CALM3, CALR, CALU, CAND1, CANX, CAP1, CAPG, CAPRIN1, CAPZA1, CAPZA2, CAPZB, CARHSP1, CAST, CBX3, CBX5, CBX8, CCAR1, CCAR2, CCDC124, CCDC17, CCDC47, CCDC6, CCDC86, CCNB1, CCNK, CCNL1, CCT2, CCT3, CCT4, CCT5, CCT6A, CCT7, CCT8, CD22, CD2AP, CD2BP2, CD38, CD74, CD79A, CD81, CD99, CDC37, CDC42, CDC42SE2, CDC5L, CDC73, CDK12, CDK5, CDK5RAP3, CDK6, CDKN2AIP, CDV3, CEBPZ, CENPC, CENPV, CFL1, CGGBP1, CHAF1A, CHAMP1, CHCHD2, CHCHD3, CHD4, CHD8, CHERP, CHMP4A, CHMP4B, CHMP5, CHORDC1, CHTF18, CHTOP, CIAPIN1, CIRBP, CKAP4, CKAP5, CLASP2, CLASRP, CLIC1, CLIC4, CLIP1, CLIP2, CLPP, CLPX, CLTA, CLTB, CLTC, CMAS, CMC1, CMPK1, CNBP, CNDP2, CNN2, CNOT2, CNP, COA3, COA4, COA6, COMMD9, COMT, COPB2, COPS3, COPS8, COQ9, CORO1A, COTL1, COX17, COX4I1, COX5A, COX5B, COX6A1, COX6C, COX7A2, CPN1, CPNE1, CPSF3, CPSF6, CPSF7, CREB1, CREM, CRIP1, CRKL, CROCC, CS, CSDE1, CSE1L, CSK, CSN3, CSNK2A1, CSNK2A2, CSNK2B, CSRP1, CSTF2, CSTF3, CTNNBL1, CTPS1, CTPS2, CTSZ, CTTN, CUX1, CWC15, CYB5B, CYB5R1, CYBA, CYBB, CYC1, CYFIP2, CYP51A1, CYRIB, DAP3, DARS1, DAZAP1, DBI, DBN1, DBNL, DCAF13, DCAF7, DCTN1, DCTN2, DCUN1D1, DCXR, DDAH1, DDB1, DDI2, DDOST, DDRGK1, DDX1, DDX10, DDX17, DDX18, DDX19A, DDX19B, DDX21, DDX23, DDX24, DDX27, DDX39A, DDX3X, DDX3Y, DDX42, DDX46, DDX47, DDX5, DDX50, DDX6, DECR1, DEK, DFFA, DHPS, DHX15, DHX30, DHX38, DHX9, DIAPH1, DIDO1, DIP2B, DKC1, DLAT, DLC1, DLD, DLST, DNAH1, DNAH10, DNAJA1, DNAJA2, DNAJB1, DNAJB11, DNAJC2, DNAJC7, DNAJC8, DNAJC9, DNM1, DNM1L, DNM2, DNMT1, DNPH1, DNTTIP2, DOCK8, DOK3, DPF2, DPP3, DPY30, DR1, DTD1, DUT, DYNC1H1, DYNC1I2, DYNC1LI1, DYNLL1, DYNLRB1, ECH1, ECHS1, ECI1, ECSIT, EDC4, EDF1, EEF1A1, EEF1B2, EEF1D, EEF1E1, EEF1G, EEF2, EFTUD2, EGLN1, EHD4, EIF1, EIF1AX, EIF2A, EIF2AK2, EIF2B4, EIF2S1, EIF2S2, EIF2S3, EIF3A, EIF3B, EIF3C, EIF3CL, EIF3D, EIF3F, EIF3G, EIF3H, EIF3I, EIF3J, EIF3L, EIF3M, EIF4A1, EIF4A3, EIF4B, EIF4G1, EIF4H, EIF5, EIF5A, EIF5A2, EIF5AL1, EIF5B, EIF6, ELAVL1, ELF1, ELF4, ELOA, EMD, EMG1, ENO1, ENO2, ENOPH1, ENSA, ENY2, EPB41L1, EPB41L2, EPRS1, EPS15L1, ERH, ERP29, ERP44, ESF1, ETF1, ETFA, ETFB, EVL, EWSR1, EXOSC10, EXOSC2, EXOSC5, EXOSC6, EZR, FABP5, FAHD2A, FAHD2B, FAM114A2, FARSA, FARSB, FAS, FASN, FAU, FBL, FBLL1, FBXO7, FCRL1, FCRLA, FDFT1, FEN1, FH, FHOD1, FIGNL1, FIP1L1, FIS1, FKBP1A, FKBP2, FKBP3, FKBP4, FKBP5, FOXP1, FTSJ3, FUBP1, FUBP3, FUS, FXR1, G3BP1, G3BP2, G6PD, GALK1, GANAB, GAPDH, GART, GATAD2A, GATAD2B, GATD3, GCN1, GDI1, GDI2, GEMIN5, GFM1, GFPT1, GFPT2, GGA1, GGA3, GGCT, GINS3, GLMN, GLO1, GLOD4, GLRX, GLRX3, GLRX5, GLS, GLTP, GLUD1, GLUD2, GLYR1, GMFB, GMPS, GNAI2, GNAI3, GNAL, GNAO1, GNAS, GNAT1, GNAT2, GNB1, GNB2, GNB4, GNG2, GOLIM4, GORASP2, GOT1, GOT2, GPATCH11, GPI, GPKOW, GPN1, GRB2, GRHPR, GRPEL1, GRSF1, GSPT1, GSPT2, GSTK1, GSTP1, GTF2B, GTF2I, GTF3C5, GTPBP3, H1-10, H1-2, H1-3, H1-4, H1-5, H2AC1, H2AC11, H2AC12, H2AC13, H2AC14, H2AC15, H2AC16, H2AC17, H2AC18, H2AC19, H2AC20, H2AC21, H2AC25, H2AC4, H2AC6, H2AC7, H2AC8, H2AJ, H2AX, H2AZ1, H2AZ2, H2BC11, H2BC12, H2BC12L, H2BC13, H2BC14, H2BC15, H2BC17, H2BC18, H2BC21, H2BC26, H2BC3, H2BC5, H2BC9, H3-3A, H3-3B, H3-4, H3C1, H3C10, H3C11, H3C12, H3C13, H3C14, H3C15, H3C2, H3C3, H3C4, H3C7, H3C8, H4C1, H4C11, H4C12, H4C13, H4C14, H4C15, H4C16, H4C2, H4C3, H4C4, H4C5, H4C6, H4C8, H4C9, HACD3, HADH, HADHA, HADHB, HAP1, HARS1, HARS2, HAT1, HAX1, HCFC1, HCLS1, HDAC1, HDAC2, HDGF, HDGFL2, HDHD2, HDLBP, HEATR3, HES1, HFE, HIBADH, HIBCH, HINT1, HINT2, HIP1R, HK2, HLA-A, HLA-B, HLA-C, HM13, HMG20A, HMGA1, HMGB1, HMGB2, HMGB3, HMGCS1, HMGN1, HMGN2, HMGN3, HNRNPA0, HNRNPA1, HNRNPA1L2, HNRNPA2B1, HNRNPA3, HNRNPAB, HNRNPC, HNRNPCL1, HNRNPD, HNRNPDL, HNRNPF, HNRNPH1, HNRNPH2, HNRNPH3, HNRNPK, HNRNPL, HNRNPM, HNRNPR, HNRNPU, HNRNPUL1, HNRNPUL2, HP1BP3, HPCA, HPCAL1, HPRT1, HSD17B10, HSD17B12, HSD17B4, HSD17B8, HSP90AA1, HSP90AB1, HSP90B1, HSPA1A, HSPA1B, HSPA4, HSPA5, HSPA6, HSPA8, HSPA9, HSPD1, HSPE1, HSPH1, HUWE1, HVCN1, HYOU1, IARS1, ICAM2, IDH2, IDH3A, IDH3B, IDI1, IFI16, IFI35, IGF2BP1, IGF2BP2, IGF2BP3, IGK, IK, IKZF1, IKZF3, IL25, ILF2, ILF3, ILKAP, IMMT, IMP3, IMPA1, IMPDH1, IMPDH2, INPP5D, INPP5E, INTS1, INTS14, INTS7, IQGAP1, IRAG2, ISOC2, ITGB2, ITPA, ITSN2, IZUMO2, JCHAIN, JPT1, KARS1, KATNAL2, KCNAB1, KDM1A, KDM3B, KGD4, KHDRBS1, KHSRP, KIF2C, KIF4A, KIF5B, KLF12, KNOP1, KPNA1, KPNA2, KPNA3, KPNA4, KPNB1, KRR1, KTN1, L2HGDH, LAGE3, LAMA3, LAMTOR1, LAMTOR3, LAP3, LARP1, LARP4B, LARS1, LASP1, LBR, LCP1, LDHA, LDHB, LETM1, LIG1, LIG3, LIMD2, LMAN1, LMNB1, LMNB2, LONP1, LPXN, LRP1, LRPPRC, LRRC14B, LRRC47, LRRC59, LRRFIP1, LRWD1, LSM1, LSM14A, LSP1, LTA4H, LTV1, LUC7L2, LUC7L3, LYAR, LYPLA1, LYRM7, LYSMD2, MACF1, MACROH2A1, MAFF, MAFK, MAK16, MAN2B1, MANF, MAP2K1, MAP3K13, MAP4, MAP4K4, MAP7D1, MAPK1IP1L, MAPRE1, MAPRE2, MARCKSL1, MARS2, MAT2A, MAT2B, MATR3, MAVS, MBD2, MBD3, MBD5, MBNL1, MCM2, MCM3, MCM4, MCM5, MCM6, MCM7, MCMBP, MCRIP1, MDC1, MDH1, MDH2, ME2, MECP2, MED15, MED4, MEF2B, MEPCE, MESD, MET, METAP2, MFAP1, MGME1, MICA, MID1, MIF, MKI67, MKKS, MMAB, MOB1A, MOB1B, MORC2, MPG, MPHOSPH10, MRE11, MRPL1, MRPL10, MRPL12, MRPL15, MRPL2, MRPL37, MRPL40, MRPL44, MRPL47, MRPL48, MRPL49, MRPS15, MRPS22, MRPS31, MRPS34, MRPS7, MRRF, MRTO4, MS4A1, MSH2, MSH6, MST1, MTA1, MTA2, MTAP, MTCH2, MTDH, MTHFD1, MTHFD2, MTHFS, MTPN, MTREX, MVD, MX1, MYBBP1A, MYDGF, MYH9, MYL12A, MYL12B, MYL6, MYO1C, MYO1E, MYO1F, NAA50, NACA, NAMPT, NAP1L1, NAP1L4, NAPA, NAPG, NARS1, NASP, NAT10, NBN, NCALD, NCAPG, NCBP2, NCOA5, NCOA6, NCOR1, NDE1, NDEL1, NDUFA13, NDUFA2, NDUFA5, NDUFA8, NDUFA9, NDUFAF2, NDUFB10, NDUFB9, NDUFS1, NDUFS2, NDUFS3, NDUFV1, NDUFV2, NDUFV3, NEB, NEDD8, NEK8, NEK9, NFATC1, NHERF1, NHLRC2, NHP2, NIP7, NIT1, NLGN4X, NLGN4Y, NME1, NME1-NME2, NNT, NOC2L, NOC3L, NOL6, NOLC1, NONO, NOP16, NOP2, NOP56, NOP58, NPEPPS, NPLOC4, NPM1, NPM3, NSF, NSFL1C, NSUN2, NT5C3A, NTMT1, NTPCR, NUCKS1, NUCLEOLIN, NUDC, NUDT21, NUGGC, NUMA1, NUP133, NUP153, NUP210, NUP214, NUP35, NUP42, NUP50, NUP54, NUP93, NUP98, NUTF2, NXF1, NXNL2, OAT, OGDH, OLA1, OPA1, OR2Z1, OSBP, OSBPL3, OSBPL8, OSR1, OSTF1, OTUB1, OXCT1, OXSR1, P4HB, PA2G4, PAAF1, PABPC1, PABPC3, PABPC4, PABPN1, PACSIN1, PAF1, PAFAH1B2, PAFAH1B3, PAICS, PAK2, PANK2, PAPSS1, PARK7, PARP1, PAX5, PCBP1, PCBP2, PCBP3, PCMT1, PCNA, PCNP, PDAP1, PDCD11, PDCD2L, PDCD4, PDCD5, PDCD6, PDCD6IP, PDE12, PDHB, PDHX, PDIA3, PDIA4, PDIA6, PDLIM5, PDS5A, PDS5B, PDX1, PDXK, PEBP1, PEPD, PES1, PFAS, PFDN1, PFDN2, PFDN4, PFDN5, PFN1, PGAM1, PGAM2, PGAM5, PGAP1, PGD, PGK1, PGRMC1, PGRMC2, PHB1, PHB2, PHF3, PHGDH, PIAS4, PICALM, PIK3AP1, PKM, PLA2G6, PLAA, PLCG2, PLIN3, PLS1, PMPCA, PMPCB, PNN, PNPT1, POGZ, POLDIP3, POLE3, POLE4, POLR1C, POLR1E, POLR1G, POLR2A, POLR2B, POLR2C, POLR2H, POR, POU2F1, POU2F2, PPA1, PPAT, PPIA, PPIB, PPID, PPIF, PPM1A, PPM1B, PPM1G, PPP1CA, PPP1CC, PPP1R10, PPP1R12A, PPP1R12C, PPP1R2, PPP1R2B, PPP1R7, PPP2CA, PPP2CB, PPP2R1A, PPP4C, PPP6R1, PRDX1, PRDX2, PRDX3, PRDX5, PRDX6, PRKCSH, PRKDC, PRMT5, PROX1, PRP4K, PRPF19, PRPF3, PRPF4, PRPF40A, PRPF8, PRPS1, PRPS1L1, PRPSAP2, PRR3, PRRC2A, PSIP1, PSMA1, PSMA6, PSMA7, PSMA8, PSMC1, PSMC2, PSMC3, PSMC4, PSMC5, PSMC6, PSMD1, PSMD11, PSMD12, PSMD2, PSMD3, PSMD4, PSMD6, PSMD7, PSMD9, PSME1, PSME2, PSME3, PSMF1, PSMG1, PSPC1, PTBP1, PTCD1, PTGES3, PTH2, PTMA, PTPMT1, PTPN1, PTPN6, PTPRC, PTPRCAP, PTRH2, PUF60, PURB, PWP2, PXMP2, PYCARD, PYCR2, PYGB, PYM1, RAB10, RAB11A, RAB11B, RAB14, RAB1A, RAB1B, RAB21, RAB35, RAB3GAP2, RAB5C, RAB7A, RAB8A, RAB8B, RAC1, RAC2, RAC3, RACGAP1, RACK1, RAD23A, RAD23B, RAD50, RAE1, RAI1, RALA, RALY, RAN, RANBP1, RANBP2, RANBP3, RANGAP1, RAP1A, RAP1B, RAVER1, RBBP4, RBBP7, RBM10, RBM14, RBM15, RBM17, RBM19, RBM25, RBM26, RBM28, RBM3, RBM34, RBM39, RBM4, RBM4B, RBM8A, RBMX, RCC1, RCC2, RCOR1, REL, REXO4, RFC1, RFC2, RFC4, RFTN1, RHOA, RHOC, RHOG, RIF1, RNASEH2B, RNF2, RNPS1, ROCK2, RPE, RPF2, RPL10, RPL10A, RPL10L, RPL11, RPL12, RPL13, RPL13A, RPL14, RPL15, RPL17, RPL18, RPL18A, RPL19, RPL21, RPL22, RPL23, RPL23A, RPL26, RPL26L1, RPL27, RPL27A, RPL28, RPL29, RPL3, RPL30, RPL31, RPL32, RPL34, RPL35, RPL35A, RPL36, RPL36A, RPL36AL, RPL38, RPL4, RPL5, RPL6, RPL7, RPL7A, RPL7L1, RPL8, RPL9, RPLP0, RPLP1, RPLP2, RPN1, RPRD1A, RPRD1B, RPRD2, RPS10, RPS11, RPS12, RPS13, RPS14, RPS15, RPS15A, RPS16, RPS17, RPS18, RPS19, RPS2, RPS20, RPS21, RPS23, RPS24, RPS25, RPS26, RPS27, RPS27A, RPS27L, RPS28, RPS29, RPS3, RPS3A, RPS4X, RPS5, RPS6, RPS7, RPS8, RPS9, RPSA, RRBP1, RRM2, RRP1, RRP1B, RRP36, RRP7A, RRP8, RRP9, RRS1, RSF1, RSL1D1, RTCB, RTN4, RTRAF, RUVBL1, RUVBL2, SAE1, SAFB, SAFB2, SAP130, SAP18, SAR1A, SAR1B, SARNP, SART1, SASH3, SATB1, SATB2, SCAF11, SCAF4, SCAF8, SCP2, SCRN1, SDHB, SEC22B, SEC23A, SEC24A, SEC24B, SEC24C, SEC61B, SENP7, SERBP1, SERPINB9, SET, SF1, SF3A1, SF3A3, SF3B1, SF3B2, SF3B3, SF3B4, SF3B5, SF3B6, SFN, SFPQ, SFXN1, SH3BGRL, SH3BP1, SHMT2, SIN3A, SKP1, SLBP, SLC16A1, SLC1A5, SLC25A1, SLC25A11, SLC25A12, SLC25A13, SLC25A3, SLC25A5, SLC25A6, SLC3A2, SLC7A5, SLIRP, SLTM, SLX9, SMAD2, SMAD3, SMAD9, SMAP1, SMARCA4, SMARCA5, SMARCB1, SMARCC1, SMARCC2, SMARCD1, SMARCE1, SMC1A, SMC2, SMC3, SMC4, SMCHD1, SMNDC1, SMS, SMU1, SNAP23, SNAP29, SND1, SNRNP200, SNRNP40, SNRNP70, SNRPA, SNRPA1, SNRPB, SNRPB2, SNRPC, SNRPD1, SNRPD2, SNRPD3, SNRPE, SNRPN, SNU13, SNW1, SNX12, SNX2, SNX3, SNX5, SOD1, SON, SOX5, SOX6, SP140L, SPAG9, SPTB, SRI, SRP14, SRP19, SRP72, SRPRB, SRPX2, SRRM2, SRRT, SRSF1, SRSF10, SRSF11, SRSF2, SRSF3, SRSF4, SRSF5, SRSF6, SRSF7, SRSF9, SSB, SSBP1, SSR1, SSR4, SSRP1, ST13, STARD9, STAT1, STAU1, STAU2, STIM1, STIP1, STK4, STMN1, STMN2, STOML2, STRAP, STRBP, STRN, STXBP2, SUB1, SUCLA2, SUCLG1, SUGP2, SUGT1, SUMO2, SUMO3, SUMO4, SUPT16H, SUZ12, SWAP70, SYAP1, SYF2, SYK, SYMPK, SYNCRIP, SYNE1, TAF15, TAGLN2, TALDO1, TARDBP, TARS1, TBC1D5, TBCA, TBCB, TBCC, TBL2, TCEA1, TCEA2, TCERG1, TCHH, TCOF1, TCP1, TERF2, TERF2IP, TFAM, TFRC, THOC1, THOC2, THOC6, THRAP3, THUMPD1, TIA1, TIAL1, TIMM13, TIMM44, TIMM50, TIMM8A, TIMMDC1, TK1, TKFC, TKT, TLN1, TM9SF1, TMA7, TMED4, TMEM109, TMOD2, TMOD3, TMPO, TMSB10, TMSB4X, TMX1, TNPO1, TNS3, TOLLIP, TOMM22, TOMM34, TOMM70, TOP1, TOP2A, TOP2B, TOR1AIP1, TP53BP1, TPD52, TPD52L2, TPI1, TPM2, TPM3, TPM4, TPP1, TPP2, TPR, TPT1, TRA2B, TRAP1, TRIM25, TRIM28, TRIM4, TRIR, TRIT1, TRMT112, TRMT5, TSFM, TSLIG3A, TSLIG3B, TTC1, TTN, TUBA1A, TUBA1B, TUBA1C, TUBA3C, TUBA3D, TUBA4A, TUBB, TUBB4B, TUBB6, TUBB8, TUFM, TXLNG, TXNDC12, TXNDC17, TXNDC9, TXNL1, TXNRD1, U2AF1, U2AF1L4, U2AF2, U2SURP, UBA1, UBA2, UBA5, UBA52, UBAP2, UBAP2L, UBB, UBC, UBE2C, UBE2G1, UBE2I, UBE2L3, UBE2M, UBE2N, UBE2NL, UBE2O, UBE2V2, UBE3A, UBQLN1, UBQLN4, UBR2, UBXN1, UBXN7, UCHL5, UFC1, UFL1, UGGT1, UGP2, UHRF1, UNC45A, UNC93B1, UPF1, UQCRB, UQCRC1, UQCRC2, UQCRFS1, UQCRH, UQCRQ, USO1, USP14, USP39, USP5, UTP14A, UTP18, UTP4, VAMP2, VAMP3, VAMP8, VAPA, VAPB, VARS1, VARS2, VASP, VAT1, VBP1, VCL, VCP, VDAC1, VDAC2, VMP1, VPS35, VPS4A, VPS4B, VRK1, WARS1, WAS, WASF2, WASHC2A, WASHC2C, WBP11, WDR1, WDR36, WDR46, WDR5, WIPF1, WTAP, XAB2, XPC, XPNPEP1, XRCC1, XRCC5, XRCC6, XRN2, XTBD1, YARS1, YBX1, YLPM1, YTHDF2, YTHDF3, YWHAB, YWHAE, YWHAG, YWHAH, YWHAQ, YWHAZ, YY1, YY2, ZBP1, ZC3H11A, ZC3H14, ZC3H15, ZC3H18, ZC3H4, ZC3H6, ZC3HAV1, ZCCHC9, ZFR, ZHX2, ZNF207, ZNF22, ZNF318, ZNF326, ZNF592, ZNF638, ZPR1, ZRANB2, ZW10, ZYX
Column: pone.0124638.s007.xlsx-2countSILACExpanded-Protein

Paper: PMC4487896 (part 5 of 8)
